Paper: PMC10886805
Source: Rummagene, which extracts columns of genes from supplementary tables. Genes are given as human symbols even where the study used another organism, and not in the table's order.

Column: cells-13-00320.nxml-Table_3-Unnamed_1
Genes (86): H1-0 H1-1 H1-10 H1-2 H1-3 H1-4 H1-5 H1-6 H1-7 H1-8 H2AB1 H2AB2 H2AB3 H2AC1 H2AC11 H2AC12 H2AC13 H2AC14 H2AC15 H2AC16 H2AC17 H2AC18 H2AC19 H2AC20 H2AC21 H2AC25 H2AC4 H2AC6 H2AC7 H2AC8 H2AJ H2AP H2AX H2AZ1 H2AZ2 H2BC1 H2BC11 H2BC12 H2BC12L H2BC13 H2BC14 H2BC15 H2BC17 H2BC18 H2BC21 H2BC26 H2BC3 H2BC5 H2BC9 H2BK1 H2BW1 H2BW2 H3-3B H3-4 H3-5 H3-7 H3C1 H3C10 H3C11 H3C12 H3C13 H3C14 H3C15 H3C2 H3C3 H3C4 H3C6 H3C7 H3C8 H4C1 H4C11 H4C12 H4C13 H4C14 H4C15 H4C16 H4C2 H4C3 H4C4 H4C5 H4C6 H4C7 H4C8 H4C9 MACROH2A1 MACROH2A2

Column: cells-13-00320.nxml-Table_3-Unnamed_2; cells-13-00320.nxml-Table_3-Unnamed_3
Genes (97): CENPA H1-0 H1-1 H1-10 H1-2 H1-3 H1-4 H1-5 H1-6 H1-7 H1-8 H2AB1 H2AB2 H2AB3 H2AC1 H2AC11 H2AC12 H2AC13 H2AC14 H2AC15 H2AC16 H2AC17 H2AC18 H2AC19 H2AC20 H2AC21 H2AC25 H2AC4 H2AC6 H2AC7 H2AC8 H2AJ H2AL3 H2AP H2AX H2AZ1 H2AZ2 H2BC1 H2BC10 H2BC11 H2BC12 H2BC12L H2BC13 H2BC14 H2BC15 H2BC17 H2BC18 H2BC21 H2BC26 H2BC3 H2BC4 H2BC5 H2BC6 H2BC7 H2BC8 H2BC9 H2BK1 H2BN1 H2BW1 H2BW2 H3-3A H3-3B H3-4 H3-5 H3-7 H3C1 H3C10 H3C11 H3C12 H3C13 H3C14 H3C15 H3C2 H3C3 H3C4 H3C6 H3C7 H3C8 H3Y1 H3Y2 H4C1 H4C11 H4C12 H4C13 H4C14 H4C15 H4C16 H4C2 H4C3 H4C4 H4C5 H4C6 H4C7 H4C8 H4C9 MACROH2A1 MACROH2A2
